Paper: PMC12380616
Source: Rummagene, which extracts columns of genes from supplementary tables. Genes are given as human symbols even where the study used another organism, and not in the table's order.

Column: 41375_2025_2707_MOESM1_ESM.pdf-1-Gene
Genes (10): ASXL1, CBL, DNMT3A, GNAS, JAK2, KIT, KRAS, PPM1D, SF3B1, TP53

Column: 41375_2025_2707_MOESM1_ESM.pdf-2-Gene
Genes (10): ASXL1, CBL, DNMT3A, JAK2, KIT, KRAS, NRAS, PPM1D, TET2, TP53

Column: 41375_2025_2707_MOESM1_ESM.pdf-3-Gene
Genes (8): ASXL1, DNMT3A, IDH1, JAK2, KRAS, PPM1D, TET2, TP53

Column: 41375_2025_2707_MOESM1_ESM.pdf-4-TP53
Genes (6): DNMT3A, GNAS, PPM1D, SF3B1, TP53, U2AF1
